Paper: PMC7667372
Gene lists read by software from the paper's tables and supplementary files (Rummagene). Names were converted to human gene symbols, whatever the organism studied; row order is not kept.

Column: Table_3.xlsx-Additional_file2-TableS3_Five_groups_of_genes_with_different_expression_patterns_in_the_differentiation_trajectory_of_B_cell_population
Caption: Five groups of genes with different expression patterns in the differentiation trajectory of B cell population  Click here for additional data file
Genes (1278): A1BG, ABCD4, ABHD14B, ABHD15, ABI1, ABRACL, ACAA1, ACAP1, ACTB, ACTG1, ACTN4, ACTR2, ACTR3, ADA, ADD1, ADD3, ADK, ADPGK, AFF3, AHCY, AHI1, AIF1, AKIRIN1, AKIRIN2, AKNA, AKR7A2, ALDH2, ALDOA, ALOX5AP, ANAPC16, ANKRD12, ANKRD28, ANKRD37, ANP32A, ANP32B, ANXA11, AP1S2, AP2M1, AP2S1, AP3S1, APBB1IP, APEX1, APH1A, APP, APPL1, APRT, ARF1, ARF3, ARF5, ARF6, ARHGAP15, ARHGAP17, ARHGAP24, ARHGAP30, ARHGAP9, ARHGDIA, ARHGDIB, ARHGEF1, ARHGEF2, ARID3A, ARID4B, ARID5B, ARL2, ARL4C, ARL6IP1, ARL6IP5, ARL6IP6, ARLN, ARMCX6, ARMH1, ARPC1B, ARPC2, ARPC3, ARPC4, ARPC5, ARRB2, ASPH, ATG101, ATG12, ATP13A2, ATP1A1, ATP1B3, ATP5F1A, ATP5F1B, ATP5F1C, ATP5F1D, ATP5F1E, ATP5MC2, ATP5MC3, ATP5MF, ATP5MG, ATP5MJ, ATP5MK, ATP5PB, ATP5PD, ATP5PO, ATP6AP2, ATP6V0B, ATP6V0D1, ATP6V0E1, ATP6V1B2, ATP6V1E1, ATP6V1F, ATP6V1G1, B2M, B4GALT1, BAG1, BANF1, BAX, BAZ1A, BBLN, BBX, BCAP31, BCL11A, BCL7A, BEX4, BHLHE41, BID, BIN1, BIRC6, BLNK, BLOC1S1, BLOC1S2, BLOC1S4, BNIP2, BPTF, BRI3, BRI3BP, BRK1, BST2, BTF3, BTG1, BTK, C11orf58, C12orf75, C19orf53, C1QBP, C1orf162, CALHM6, CALM2, CAP1, CAPG, CAPNS1, CAPZB, CARD11, CAT, CBFA2T3, CBX3, CBX6, CCAR1, CCDC107, CCDC12, CCDC186, CCDC28B, CCDC50, CCDC57, CCDC88A, CCL4, CCL5, CCND3, CCNG2, CCNI, CCT2, CCT3, CCT6A, CCT7, CCT8, CD164, CD27, CD2AP, CD300A, CD302, CD36, CD37, CD4, CD48, CD52, CD53, CD68, CD7, CD74, CD79A, CD83, CD99, CDC123, CDC37, CDC40, CDC42, CDCA7L, CDH23, CDK2AP2, CDKN2D, CELF1, CELF2, CERS6, CFL1, CHAF1A, CHAMP1, CHCHD10, CHCHD2, CHCHD5, CHD9, CHML, CHMP1B, CHMP4A, CHMP4B, CHMP5, CHPT1, CHST12, CIAO2A, CIAO2B, CIB2, CIITA, CKS1B, CKS2, CLCN5, CLEC4C, CLIC1, CLIC3, CLN8, CLNS1A, CLTA, CMKLR1, CMPK1, CMTM3, CNBP, CNDP2, CNP, CNPY3, CNTRL, COMMD6, COMT, COPS9, CORO1A, CORO1C, COTL1, COX14, COX4I1, COX5B, COX6A1, COX6B1, COX6C, COX7A2, COX7A2L, COX7B, COX7C, COX8A, COXFA4, CPNE3, CPPED1, CRIP1, CRLF3, CRYZL1, CSF2RA, CSF2RB, CSK, CSNK2B, CST3, CTNNBIP1, CTSB, CTSC, CTSS, CTSZ, CUEDC1, CUX1, CXCR3, CXCR4, CXXC5, CYB561A3, CYB5B, CYB5R3, CYBA, CYBB, CYFIP2, CYRIB, CYSLTR1, CYTH4, DAAM1, DAB2, DAZAP2, DBI, DBNL, DCAF7, DCK, DCPS, DDAH2, DDRGK1, DDT, DDX17, DDX5, DECR1, DEK, DENND4B, DGKZ, DHRS4L2, DHRS7, DHX36, DIAPH2, DIPK2A, DNAAF1, DNAJB1, DNAJC19, DNAJC7, DNASE1L3, DNMT3A, DOCK8, DPYSL2, DR1, DRAP1, DTNBP1, DUT, ECH1, ECHDC1, EEF1A1, EEF1B2, EEF2, EFHD2, EGLN2, EGLN3, EID1, EIF1AX, EIF1B, EIF2S3, EIF3B, EIF3D, EIF3E, EIF3F, EIF3G, EIF3H, EIF3I, EIF3K, EIF3L, EIF3M, EIF4A1, EIF4A3, EIF4B, EIF4G2, EIF6, ELOB, ELOC, ENO1, ENY2, EPHB1, ERCC1, ERH, ERLEC1, ERP29, ESD, EVL, F8A1, FAAP20, FABP5, FAM53C, FAU, FBL, FCER1A, FCER1G, FCGR3A, FCGRT, FCN1, FCRL5, FERMT3, FES, FEZ2, FGD2, FKBP11, FKBP1A, FLII, FLOT1, FMNL1, FMNL3, FNBP4, FNTA, FOXP1, FTH1, FUS, FUT7, FXYD5, FYB1, GABARAPL2, GAPT, GAS6, GDI2, GGNBP2, GIMAP4, GIMAP7, GLIPR1, GLOD4, GLRX5, GLUL, GMFG, GNA15, GNAI2, GNAQ, GNAS, GNB1, GNB2, GNB4, GNG5, GNG7, GPATCH11, GPM6B, GPR183, GPR65, GPSM3, GPX1, GPX4, GRINA, GRN, GRPEL1, GRSF1, GSN, GTF2A2, GTF2H5, GTF3A, GUK1, GZMB, H2AZ2, H3-3A, HADH, HADHA, HCK, HCLS1, HCST, HDAC2, HDGF, HHEX, HIGD1A, HIGD2A, HINT1, HLA-A, HLA-DMA, HLA-DMB, HLA-DOA, HLA-DPA1, HLA-DPB1, HLA-DQA1, HLA-DQA2, HLA-DQB1, HLA-DRA, HLA-DRB1, HLA-DRB5, HMGA1, HMGN1, HMGN2, HNRNPA0, HNRNPA1, HNRNPA2B1, HNRNPA3, HNRNPC, HNRNPD, HNRNPDL, HNRNPF, HNRNPK, HNRNPL, HNRNPM, HNRNPR, HNRNPU, HNRNPUL1, HOXB2, HS3ST1, HS3ST3B1, HSP90AA1, HSPA1A, HSPA1B, HSPA6, HSPB1, HVCN1, IDH3A, IDS, IFI16, IFI44L, IFI6, IFIT2, IFITM2, IFNGR1, IGFLR1, IGL, IGLL1, IGLL5, IGSF6, IKZF1, IL16, IL18R1, IL3RA, ILF2, ILF3, INPP4A, INPP5D, INTS6, IQGAP2, IQSEC1, IRF2BP2, IRF2BPL, IRF4, IRF7, IRF8, ISCA2, ITGB1BP1, ITGB2, ITM2C, ITPA, JAK1, JAML, JCHAIN, JMJD1C, JSRP1, JUN, JUNB, KCNAB2, KCNK17, KCTD5, KHDRBS1, KIF5B, KRT5, KTN1, KYNU, LAIR1, LAMP1, LAMP5, LAMTOR1, LAMTOR2, LAMTOR4, LAMTOR5, LAPTM5, LARP7, LARS1, LASP1, LCP1, LDHB, LDLRAD4, LEPROT, LGALS1, LGALS9, LGMN, LHFPL2, LILRA4, LILRB2, LILRB4, LIMD1, LIMD2, LITAF, LMNA, LPGAT1, LPXN, LRCH4, LRRC26, LRRFIP1, LSM4, LSM6, LSM7, LSM8, LSP1, LST1, LTA4H, LTAP1, LTB, LUC7L3, LY86, LYN, LYPLA1, LYSMD2, LYZ, M6PR, MACROH2A1, MAF1, MAN2B1, MAP1A, MAP2K6, MAP3K2, MAP4K1, MAP4K4, MAPK1, MAPKAPK2, MAPKAPK3, MAPRE2, MAT2A, MBP, MCM5, MCOLN2, MCUB, MDFIC, MDH2, MDM4, MEAF6, MED11, MED28, MEF2C, MGAT4A, MGST2, MICOS10, MIDEAS, MIF4GD, MIIP, MILR1, MIS18BP1, MITD1, MLF2, MMP23B, MNDA, MOB1A, MORF4L1, MPEG1, MPLKIP, MRPL14, MRPL16, MRPL19, MRPL23, MRPL36, MRPL41, MRPL48, MRPL9, MRPS12, MRPS18C, MRPS21, MS4A1, MS4A4A, MS4A6A, MT-CO1, MT-CO3, MT1E, MT1G, MT1X, MT2A, MTF2, MTMR14, MTPN, MYBL2, MYCL, MYD88, MYL12A, MYL12B, MYL6, MYO1E, MYO1F, MYO1G, N4BP2L1, N4BP2L2, NACA, NACA2, NADK, NAGK, NAP1L1, NAPA, NBDY, NBEAL1, NCF1, NCKAP1L, NCOA4, NDUFA7, NDUFA9, NDUFB1, NDUFB2, NDUFB3, NDUFB5, NDUFC2, NDUFS2, NDUFS6, NDUFV2, NECAP2, NEDD8, NEK8, NEMF, NFKBID, NGLY1, NHP2, NIBAN3, NIN, NIPA2, NKG7, NMI, NOP10, NOP53, NOPCHAP1, NOTCH4, NPC1, NPC2, NPM1, NR3C1, NREP, NRP1, NSMCE1, NT5C, NUB1, NUCB1, NUCKS1, NUDT1, NUDT17, NUDT5, NUP160, OAZ1, OAZ2, OFD1, OLA1, OPN3, OSBPL8, OST4, OSTC, OSTF1, OTULINL, P2RY14, PA2G4, PABPC1, PABPN1, PACSIN1, PAG1, PAIP1, PAIP2, PARK7, PARP10, PARVB, PARVG, PAXX, PBRM1, PBX2, PBX3, PCBP1, PCBP2, PCM1, PDCD10, PDCD2, PDCD4, PDCD6, PDIA3, PDLIM2, PEBP1, PFDN2, PFDN5, PFN1, PGAM1, PGD, PGK1, PGLS, PHACTR1, PHB1, PHB2, PHEX, PHF20, PHYKPL, PIAS1, PIK3AP1, PIK3CD, PIM2, PIN1, PIP4K2A, PKM, PLAAT3, PLAC8, PLAUR, PLD4, PLEK, PLEKHO1, PLIN3, PLP2, PLPP5, PLSCR1, PMEPA1, PNISR, PNN, PNRC1, PNRC2, POLB, POLE4, POLR1D, POLR2E, POLR2G, POLR2J3, POMP, PPDPF, PPIA, PPIB, PPIG, PPIL3, PPM1G, PPM1J, PPM1K, PPP1CA, PPP1R12A, PPP1R14A, PPP1R14B, PPP1R18, PPP1R2, PPP2R1A, PPP4C, PPP6R1, PPT1, PRDM1, PRDX3, PRDX4, PRDX6, PREX1, PRKAR1A, PRKCB, PRKCD, PRMT2, PRMT7, PRMT9, PROC, PRPF40A, PRR13, PRXL2A, PSAP, PSENEN, PSMA1, PSMA2, PSMA4, PSMA5, PSMA7, PSMB10, PSMB3, PSMB4, PSMB7, PSMB8, PSMB9, PSME1, PSMG2, PTBP3, PTCRA, PTGDS, PTMA, PTMS, PTPN18, PTPN6, PTPRC, PTPRE, PTPRS, PTRHD1, PYCARD, PYURF, RAB11A, RAB30, RAB4B, RAB5C, RAB7A, RABGAP1L, RAC1, RAC2, RACK1, RAN, RANBP1, RAP1A, RASD1, RASGRP2, RASSF2, RBIS, RBM25, RBM3, RBM42, RBM8A, RBMS1, RBMX, RBX1, RCSD1, RDH14, REL, REPIN1, RFTN1, RGS10, RGS19, RGS2, RHEX, RHOA, RHOC, RHOF, RHOG, RILPL2, RIPOR1, RIPOR2, RNASE6, RNASEH2B, RNASET2, RNF11, RNF13, RNF130, RNF144B, RNF149, RNF5, RNPEP, ROCK1, ROGDI, RPA2, RPL10, RPL10A, RPL11, RPL12, RPL13, RPL13A, RPL14, RPL15, RPL17, RPL18, RPL18A, RPL19, RPL21, RPL22, RPL23, RPL23A, RPL24, RPL26, RPL27, RPL27A, RPL28, RPL29, RPL3, RPL30, RPL31, RPL32, RPL34, RPL35, RPL35A, RPL36, RPL36A, RPL37, RPL37A, RPL38, RPL39, RPL4, RPL41, RPL5, RPL6, RPL7, RPL7A, RPL9, RPLP0, RPLP1, RPLP2, RPS10, RPS11, RPS12, RPS13, RPS14, RPS15, RPS15A, RPS16, RPS17, RPS18, RPS19, RPS2, RPS20, RPS21, RPS23, RPS24, RPS25, RPS26, RPS27, RPS27A, RPS28, RPS29, RPS3, RPS3A, RPS4X, RPS4Y1, RPS5, RPS6, RPS6KA1, RPS6KA4, RPS7, RPS8, RPS9, RPSA, RRP7A, RSF1, RSL1D1, RSRP1, RTF2, RTN4, RTRAF, RUBCN, RUBCNL, RUNX2, S100A10, S100A11, S100A12, S100A4, S100A6, S100A8, S100A9, S100PBP, S1PR4, SAMHD1, SAP18, SAP30BP, SARAF, SASH3, SCAF11, SCAMP4, SCARB2, SCNM1, SCP2, SCRN1, SCT, SDC1, SDCBP, SDHAF3, SDHB, SDHC, SEC61B, SELENOH, SELENOM, SELL, SELPLG, SENP6, SERBP1, SERF2, SERPINB1, SERPINF1, SERPINF2, SERTAD3, SET, SF1, SF3B5, SF3B6, SFT2D1, SFT2D2, SGSM3, SH2B3, SH2D3C, SH3BGRL, SH3BGRL3, SH3KBP1, SHD, SHTN1, SIDT1, SINHCAF, SIRAL2, SIRPB1, SIT1, SIVA1, SKAP2, SKP1, SLA2, SLC15A4, SLC20A1, SLC25A3, SLC25A5, SLC25A6, SLC2A1, SLC35H1, SLC38A1, SLC39A6, SLC44A2, SLTM, SMARCB1, SMC6, SMCO4, SMG1, SMIM14, SMIM19, SMIM26, SMIM3, SMIM5, SMPD3, SNCA, SNF8, SNRNP25, SNRNP40, SNRPB, SNRPB2, SNRPD1, SNRPD2, SNRPD3, SNRPE, SNRPF, SNRPG, SNRPN, SNX10, SNX17, SNX18, SNX2, SNX20, SNX3, SNX9, SORL1, SOX4, SP110, SPAG4, SPAG7, SPART, SPCS1, SPIB, SPINT2, SPN, SPNS3, SRGN, SRI, SRP14, SRP9, SRSF1, SRSF10, SRSF11, SRSF2, SRSF3, SRSF9, SSB, SSBP1, SSR4, SSU72, ST14, ST3GAL2, ST3GAL4, ST6GALNAC4, STMN1, STMP1, STX7, STXBP2, SUB1, SULF2, SUMO1, SUMO2, SUMO3, SUPT4H1, SUSD1, SUZ12, SYF2, SYK, SYNGR2, SYPL1, TACC1, TAF10, TAGLN2, TALDO1, TAOK3, TAP1, TARBP1, TATDN3, TAX1BP3, TBC1D10C, TBC1D4, TBCA, TBCB, TBCC, TBL1XR1, TCF4, TCL1A, TENT5C, TFAM, TGFB1, TGFBI, TGFBR2, THBD, THOC7, THRAP3, TIMM10, TIMM13, TKT, TLE5, TLN1, TLR7, TMA7, TMC8, TMEM109, TMEM123, TMEM141, TMEM14B, TMEM160, TMEM243, TMEM248, TMEM50A, TMEM8B, TMIGD2, TMSB10, TMSB4X, TMX1, TNFAIP8, TNFRSF1B, TNFRSF21, TNFSF13B, TNNI2, TNRC6B, TOB2, TOMM20, TOMM22, TOMM7, TOP2B, TP53I13, TPD52, TPGS1, TPM2, TPM3, TPP1, TPRKB, TPT1, TRABD, TRAF3IP3, TRAF4, TRAPPC1, TRIB1, TRIM13, TRIM22, TRIM38, TRIR, TRMT112, TSC22D3, TSC22D4, TSEN34, TSPAN13, TSPYL1, TTC39C, TTC7A, TUBA1A, TUBA1B, TUBB, TUBB6, TWF2, TXN, TXNDC11, TXNIP, TYROBP, UBA52, UBAC2, UBE2A, UBE2D2, UBE2D3, UBE2E2, UBE2E3, UBE2I, UBE2L3, UBE2V2, UBE2W, UBL5, UBL7, UBXN1, UCP2, UGCG, UGP2, UNC93B1, UQCR10, UQCR11, UQCRB, UQCRC2, USF2, USP15, UTP6, UVRAG, UXT, VAMP8, VASP, VAV3, VDAC3, VEGFB, VIM, VMA21, VPS29, VPS35, VPS36, WASF2, WDFY2, WDFY4, WDR1, WNT10A, WSB1, XBP1, XRCC5, XRCC6, YBX1, YPEL1, YWHAB, YWHAZ, YY1, ZBTB33, ZC3HAV1, ZDHHC12, ZDHHC14, ZDHHC24, ZDHHC4, ZEB2, ZFAND2A, ZFAT, ZFP36L2, ZMYM2, ZNF207, ZNF22, ZNF292, ZNF397, ZNF428, ZNF706, ZNF90, ZYX
